Paper: PMC12274853 (part 2 of 2)
Gene lists read by software from the paper's tables and supplementary files (Rummagene). Names were converted to human gene symbols, whatever the organism studied; row order is not kept.

Column: mmc2.xlsx-DEGs_-_Transcriptomic-Transcripts_-_all
Genes (2273): AADAC, ABCA1, ABCA10, ABCA6, ABCA8, ABCA9, ABCC8, ABCC9, ABCD2, ABCG2, ABHD10, ABHD11, ABHD17B, ABHD18, ABI2, ABLIM1, ABRA, ACADM, ACAP1, ACE2, ACKR1, ACLY, ACO2, ACOT11, ACOT9, ACOX3, ACSL1, ACSL4, ACSL6, ACTA1, ACTB, ACTL6A, ACTN2, ACTR2, ACTR3, ACVR1B, ACVRL1, ADAM10, ADAM15, ADAM23, ADAM9, ADAMTS15, ADAMTS17, ADAMTS5, ADAMTS9, ADCY9, ADD1, ADD2, ADGRB3, ADGRD1, ADGRG2, ADGRG6, ADGRL3, ADH1B, ADH1C, ADIPOQ, ADK, ADO, ADRA1A, AFAP1L1, AFDN, AFF1, AFF4, AFG1L, AGPAT3, AGPS, AGTR2, AHNAK, AIDA, AIFM1, AIG1, AJUBA, AK3, AKAP1, AKAP10, AKAP13, AKAP6, AKAP8L, AKIRIN2, AKR1C1, AKT2, AKT3, AKTIP, ALAS1, ALCAM, ALDH1A3, ALDH1B1, ALDH1L1, ALDH1L2, ALG9, ALKBH5, ALS2, AMD1, AMPH, ANAPC16, ANGPT1, ANGPTL1, ANGPTL2, ANGPTL5, ANK1, ANK2, ANK3, ANKFY1, ANKH, ANKHD1, ANKLE2, ANKRA2, ANKRD28, ANKRD36B, ANKRD36C, ANLN, ANO10, ANTXR2, ANXA7, AOC3, AOX1, AP1S2, AP3D1, AP3M2, APBB1IP, APC, APCDD1, APH1A, APOA1, APOB, APOBR, APOE, APOOL, AQP3, AQP7, AR, ARF1, ARF4, ARF6, ARFGAP2, ARFGEF1, ARFGEF2, ARFIP1, ARGLU1, ARHGAP18, ARHGAP19, ARHGAP26, ARHGAP28, ARHGAP35, ARHGAP5, ARHGEF28, ARHGEF3, ARHGEF6, ARHGEF9, ARID1A, ARL10, ARL2BP, ARL8B, ARMCX2, ARMCX6, ARMH3, ARNT, ARSJ, ART3, ARVCF, ASB11, ASPH, ASPM, ASPN, ASS1, ASTN1, ASTN2, ATE1, ATF2, ATIC, ATP11A, ATP13A3, ATP1A1, ATP2A2, ATP2B4, ATP5F1A, ATP5F1B, ATP6V0A1, ATP6V1A, ATP6V1E1, ATP7B, ATP8B2, ATP8B4, ATPAF1, AXL, AZGP1, B3GALNT1, B3GALNT2, B3GALT2, BAD, BAG6, BAMBI, BCAT1, BCL10, BCL2L1, BCL6, BCL6B, BCLAF1, BCS1L, BDNF, BECN1, BEST3, BEX1, BHMT2, BICD2, BLOC1S6, BLZF1, BMPR2, BNC1, BNIP3L, BORCS7, BPNT1, BRCA2, BRD2, BRD4, BTG2, BUB1, C10orf71, C14orf132, C17orf75, C19orf47, C1GALT1, C1QB, C1QC, C1QTNF1, C1R, C1S, C1orf198, C1orf21, C1orf50, C1orf54, C3, C3AR1, C3orf62, C4orf54, C5orf22, C6, C6orf163, C7, C8orf58, CA13, CA3, CAB39, CAB39L, CACNA1E, CACNA2D1, CACNB2, CACUL1, CACYBP, CADM1, CADM3, CADPS, CALB2, CALM1, CALM3, CALR, CALU, CAMK2D, CANX, CAPRIN1, CAPRIN2, CAPZA2, CARD6, CARNS1, CASQ1, CAST, CATSPERB, CAV2, CAVIN1, CAVIN2, CBFB, CBL, CCDC14, CCDC150, CCDC22, CCDC30, CCDC77, CCDC80, CCDC93, CCL13, CCNA2, CCND1, CCND2, CCNY, CCPG1, CCR1, CCT4, CCT5, CD14, CD163, CD200, CD209, CD248, CD300E, CD36, CD52, CD59, CD63, CD68, CD84, CD8A, CD99L2, CDADC1, CDC37L1, CDC42EP5, CDC50A, CDC5L, CDC6, CDC7, CDCA7L, CDH13, CDH22, CDIN1, CDK1, CDK14, CDK6, CDKL3, CDKN1C, CDKN2B, CDKN2C, CDKN3, CDON, CDR2L, CDT1, CDV3, CEL, CELF1, CENPA, CENPF, CENPH, CENPI, CENPM, CENPN, CEP170, CEP290, CEP295, CEP57, CEP68, CEP78, CEP95, CERK, CERS2, CERS6, CETN2, CFAP20, CFAP251, CFAP58, CFD, CFDP1, CFI, CFL2, CHGB, CHI3L2, CHL1, CHMP3, CHP1, CHPT1, CHRDL1, CHRM2, CHST7, CHST9, CHTOP, CIART, CIB2, CIDEC, CILK1, CIP2A, CIPC, CIRBP, CKAP5, CLEC2D, CLIC4, CLIC5, CLIC6, CLIP4, CLPTM1, CLSTN2, CMYA5, CNDP2, CNKSR3, CNN3, CNNM2, CNOT1, CNOT11, CNOT3, CNOT4, CNST, CNTLN, CNTN3, CNTNAP3B, COBLL1, COG3, COG5, COL12A1, COL21A1, COL28A1, COL4A1, COL4A2, COL6A1, COL6A2, COL6A3, COL9A1, COMMD10, COMMD6, COMMD8, COPA, COPS3, COQ10A, COQ3, COQ6, COQ7, COQ8A, CORIN, COX11, COX15, COX18, COX4I1, COX4I2, CPAMD8, CPD, CPE, CPEB4, CPNE4, CPS1, CRACR2A, CRADD, CREBRF, CRISPLD1, CRK, CRYM, CSDC2, CSE1L, CSF1R, CSGALNACT1, CSNK1E, CSNK2A1, CSRP3, CST7, CSTF1, CTC1, CTDSPL2, CTHRC1, CTNNA1, CTSA, CTSB, CTSC, CTSH, CUL4B, CUL5, CYB5A, CYBA, CYBB, CYBRD1, CYC1, CYFIP2, CYP1A1, CYP1B1, CYP4A22, CYP4B1, CYP51A1, CYTH3, DAB1, DACT1, DALRD3, DAPK3, DBT, DCAF16, DCAF7, DCHS1, DCLK1, DCLRE1A, DCN, DCP1A, DCPH1, DCTN1, DCTN5, DDR2, DDX17, DDX3X, DDX42, DDX46, DENND1A, DENND2D, DES, DGAT2, DGKG, DGKI, DGLUCY, DHCR24, DHFR, DHTKD1, DHX30, DHX32, DHX9, DIAPH3, DIP2C, DIPK1C, DIRAS1, DIRAS3, DISP1, DKK2, DLC1, DLD, DLGAP1, DLL1, DMD, DMKN, DMRT3, DNAAF3, DNAH11, DNAH17, DNAJB4, DNAJC27, DNASE1, DNER, DNMT3A, DNTTIP2, DOCK5, DOCK8, DOK2, DOK3, DOK5, DOK7, DONSON, DPF3, DPH2, DPH7, DPP8, DPY19L1, DPY19L2, DPYSL2, DRAM1, DRC11, DRC8, DSC1, DSG2, DST, DSTN, DSTYK, DTL, DTNA, DUSP3, DYNC1I1, DYNC1I2, DYNC2LI1, DYRK4, E2F1, E2F2, E2F7, E2F8, EAPP, EARS2, EBF1, ECH1, EDA2R, EDNRA, EEFSEC, EFEMP1, EFHC1, EGFR, EGR1, EIF1, EIF1AD, EIF1B, EIF2B4, EIF2S1, EIF3K, EIF4B, EIF4E, EIF4E3, EIF4ENIF1, EIF4G1, EIF5AL1, EIF5B, ELMO2, ELMOD1, ELOB, ELOC, ELP4, EMB, EMC3, EMC7, EMSY, ENAM, ENPP2, ENTREP2, EPAS1, EPB41L2, EPB41L3, EPCIP, EPHX1, EPM2AIP1, EPOR, EPRS1, EPS15L1, ERAP2, ERBB2, ERC1, ERC2, ERCC1, ERCC8, EREG, ERGIC2, ESRP2, ESRRG, ESYT2, ETF1, ETNPPL, ETS1, ETV1, EXO1, EXOC4, EXOC5, EXOC6B, EXOC7, EXT1, EXTL1, EZR, F13A1, F5, FAABTP, FAF1, FAHD1, FAIM2, FAM110D, FAM111A, FAM133A, FAM161A, FAM216B, FAM241A, FAM76B, FAN1, FANCM, FAP, FARP1, FARSA, FASN, FAT3, FBLIM1, FBXL15, FBXL17, FBXL7, FBXO16, FBXO21, FBXO22, FBXO25, FBXO27, FBXO32, FBXO38, FBXW11, FCF1, FCGBP, FCGR2B, FCN3, FEM1A, FEM1B, FER1L6, FERMT3, FGD4, FGD6, FGF1, FGF10, FGF12, FGF13, FGF18, FGF7, FGFR1, FHL1, FHL5, FIBCD1, FIGN, FILIP1, FITM2, FKBP15, FKBP3, FLCN, FLNB, FLRT2, FLRT3, FMO4, FMR1, FNDC1, FNDC3A, FOS, FOSL1, FOSL2, FOXJ3, FOXN3, FOXO3, FREM2, FRK, FRY, FRYL, FSIP2, FUOM, FUS, FXN, FXR1, FYB2, FYCO1, FZD2, FZD5, FZD7, G0S2, G3BP2, GAB1, GAB3, GABARAPL1, GABRA4, GABRB1, GABRB3, GAL3ST3, GAL3ST4, GALNT15, GALNT2, GANAB, GAREM1, GARRE1, GAS1, GAS7, GASK1B, GATA4, GATA6, GATAD1, GATD3, GATM, GBA2, GCN1, GCNT1, GCNT2, GDF6, GEMIN2, GEMIN8, GFRA1, GGCX, GGH, GHITM, GIMAP7, GIMAP8, GINS1, GINS2, GJA1, GLDN, GLG1, GLIS3, GLO1, GLOD4, GLP1R, GLUL, GLYR1, GM2A, GMIP, GMNC, GNA12, GNA13, GNA15, GNAO1, GNB2, GNB3, GNB5, GNG10, GNMT, GNS, GOLGA2, GOLGA7B, GOLIM4, GOPC, GOT2, GPA33, GPAA1, GPD1, GPD1L, GPHN, GPN3, GPR17, GPR22, GPR85, GPRC5A, GPRIN3, GPS1, GPT2, GPX7, GRAMD2B, GRAP2, GRB14, GRIK2, GRIN2A, GRK5, GSN, GSR, GSTO1, GTF2B, GTF2F2, GTF2I, GTF3C1, HABP4, HADHA, HAPLN1, HAS2, HBA2, HBB, HBP1, HBS1L, HCK, HDLBP, HEATR5B, HECA, HECTD1, HECW2, HELB, HELLS, HEMGN, HEPH, HERC3, HES2, HES4, HES6, HGS, HHIP, HIF1A, HIPK3, HK1, HK2, HK3, HLA-DPA1, HLA-DRA, HMBOX1, HMGA2, HMGB1, HMGB3, HMGCLL1, HMGCS2, HMMR, HNRNPA0, HNRNPA1L2, HNRNPDL, HNRNPH1, HNRNPH3, HNRNPM, HOMER2, HOXB4, HP, HP1BP3, HPCAL1, HPGDS, HRH2, HRK, HSD17B4, HSD17B6, HSD17B8, HSDL1, HSF1, HSPA12A, HSPA2, HSPA4, HSPA8, HSPA9, HSPG2, HTATIP2, HUWE1, IARS1, ICE2, IDE, IDH2, IDH3B, IFI44, IFI44L, IFRD1, IFRD2, IFT122, IFT43, IGBP1, IGF1R, IGF2BP1, IGF2BP2, IGF2R, IGFBP4, IGFBP5, IGFBP6, IGFBP7, IGSF6, IKZF1, IL15RA, IL17RB, IL33, IL6R, IL6ST, IL7R, ILF3, ILRUN, IMPA2, INAVA, ING4, INHBA, INO80B, INPP4B, INPP5A, INPP5K, INTS6, INTS6L, INTU, IP6K3, IPO8, IQGAP1, IQGAP2, IRF2BPL, IRF4, IRF5, IRX5, ISCA2, ISCU, ITGA6, ITGA7, ITGAM, ITGB1BP1, ITGB2, ITGB6, ITGBL1, ITIH5, ITM2A, JAGN1, JAK1, JAK3, JAM3, JCAD, JMJD1C, JTB, JUN, JUND, KANK4, KAT6B, KBTBD2, KBTBD4, KCNA5, KCNA7, KCNH4, KCNIP2, KCNJ2, KCNK17, KCNK3, KCNMB4, KCNS3, KCTD12, KCTD20, KCTD7, KDELR1, KDM5B, KDM6A, KDM6B, KHDC4, KIF13A, KIF14, KIF18A, KIF1A, KIF1B, KIF20A, KIF20B, KLF3, KLHL20, KLHL23, KLHL24, KLHL27, KLHL41, KLHL5, KLHL7, KLK11, KMT2A, KNL1, KPNA1, KPNA2, KPNA4, KRABD2, KRABD3, KRABD4, KREMEN1, KRT18, KRT19, L2HGDH, LACTB2, LAIR1, LAMP1, LAMP5, LANCL1, LAPTM4A, LARP4B, LAT2, LAYN, LCLAT1, LCP1, LDB3, LDHA, LEFTY2, LGALS12, LGALS2, LGALS3, LGALS8, LGMN, LIAS, LIG1, LILRA6, LILRB4, LIMS1, LIPA, LITAF, LMAN1L, LMNA, LMO3, LMOD2, LMOD3, LNX2, LONRF2, LONRF3, LOXL2, LPAR3, LPCAT2, LPCAT3, LPL, LPP, LRIG1, LRP1, LRP2, LRRC2, LRRC25, LRRC49, LRRFIP2, LRRK1, LRRN3, LRRN4CL, LSAMP, LSM10, LSM11, LSM14B, LSM3, LSM5, LSMEM1, LSS, LTBP1, LTBP3, LUC7L3, LUM, LYPLA1, LYRM7, LYSMD1, LYZ, LZIC, MACF1, MACROD2, MAD1L1, MAD2L1, MAEL, MAFB, MAFK, MAGI2, MAGI3, MAGT1, MAL2, MAMDC2, MANSC1, MAOB, MAP1A, MAP1LC3B, MAP2K1, MAP2K2, MAP3K2, MAP3K3, MAP4, MAP4K4, MAP4K5, MAP7, MAPK1, MAPK14, MAPK1IP1L, MAPRE1, MARCO, MARF1, MARK2, MAST3, MAST4, MAT2A, MAT2B, MBD1, MBNL1, MBNL2, MBP, MCL1, MCM2, MCM3, MCM3AP, MCM5, MCM7, MCTP1, MCTP2, MDH2, MDK, MDN1, MECP2, MED23, MEFV, MEGF8, MEST, METAP1, METTL14, METTL4, METTL6, MFAP2, MFAP3, MFAP3L, MFAP5, MFF, MFN2, MFNG, MFSD1, MFSD6, MGAT1, MGAT4B, MGST1, MGST3, MICAL2, MICOS10, MICU2, MICU3, MID1, MID1IP1, MIDEAS, MIGA1, MIS18BP1, MITF, MKLN1, MKRN2, MLIP, MLLT10, MLLT11, MLX, MLXIPL, MME, MOB4, MOCS2, MPC1, MPEG1, MPHOSPH9, MPZL1, MRGBP, MRPL10, MRPL12, MRPL13, MRPL14, MRPL16, MRPL17, MRPL18, MRPL2, MRPL22, MRPL33, MRPL35, MRPL38, MRPL39, MRPL40, MRPL46, MRPL54, MRPS10, MRPS14, MRPS15, MRPS16, MRPS17, MRPS18B, MRPS23, MRPS27, MRPS33, MRPS35, MRPS6, MRPS7, MS4A4A, MS4A6A, MSANTD4, MSH6, MSLN, MST1, MT1M, MTARC2, MTF1, MTHFR, MTMR1, MTMR10, MTUS1, MUC17, MUSTN1, MVP, MXD4, MXRA5, MYBPC1, MYD88, MYEF2, MYH6, MYH7, MYL12A, MYL3, MYL4, MYL9, MYLIP, MYLK3, MYO18B, MYO1E, MYO5B, MYO7A, MYOM3, MYORG, MYPN, NAA40, NAAA, NAB1, NACC2, NALF2, NANOS1, NAP1L2, NAP1L3, NAP1L4, NAPG, NASP, NBPF1, NBR1, NCAM1, NCAM2, NCAPG, NCEH1, NCKAP1, NCKAP1L, NCOA2, NCOA3, NCOR2, NCS1, NDRG2, NDUFA10, NDUFA13, NDUFA5, NDUFA6, NDUFA8, NDUFAB1, NDUFAF1, NDUFB1, NDUFB5, NDUFB6, NDUFB8, NDUFB9, NDUFC1, NDUFC2, NDUFS1, NDUFS2, NDUFS3, NDUFS6, NDUFS8, NDUFV1, NDUFV3, NEGR1, NEIL2, NEIL3, NEK10, NEK4, NEMF, NES, NEU3, NFAM1, NFATC2IP, NFIA, NFIC, NFIL3, NFKBIL1, NFYC, NGF, NGFR, NGRN, NHLRC1, NIBAN1, NIN, NIPSNAP3A, NKIRAS1, NLGN4X, NLN, NLRP1, NMU, NNT, NONO, NPNT, NPPA, NPPB, NPTN, NR2C1, NR4A1, NR4A3, NRAP, NRDC, NREP, NRF1, NRK, NRROS, NRXN3, NSD3, NT5DC1, NUCB1, NUDT21, NUFIP1, NUMA1, NUP133, NUP62, NUP98, OBSCN, OBSL1, OCIAD1, OCRL, ODC1, ODF2, OFD1, OGA, OGDH, OGDHL, OGT, OMA1, OPA1, OR51M1, ORC6, ORMDL3, OSBPL11, OSGEP, OSR2, OTUD1, OTUD7B, OXA1L, OXCT1, OXR1, P2RY12, P2RY14, P3H2, P3H3, PA2G4, PACSIN2, PAFAH1B1, PAFAH1B2, PAIP1, PAIP2, PAK2, PALLD, PALS1, PAPOLA, PAQR9, PARD6G, PARL, PATL1, PBDC1, PBK, PBX1, PCBP1, PCCA, PCDHGA1, PCDHGA2, PCDHGA3, PCDHGA5, PCDHGA6, PCDHGA7, PCDHGA8, PCDHGB1, PCDHGB2, PCDHGB4, PCK2, PCM1, PCMTD1, PCNP, PCNX4, PCOLCE2, PCYT1A, PDE11A, PDE1C, PDE2A, PDE3A, PDE4DIP, PDE7A, PDE7B, PDGFC, PDGFRB, PDHA1, PDHX, PDK2, PDK4, PDLIM5, PDXK, PDZD11, PDZRN3, PEBP1, PEBP4, PERM1, PEX1, PEX11B, PEX7, PFDN2, PFKFB2, PFKFB3, PGM1, PHACTR2, PHKG1, PHLDB2, PHTF2, PHYH, PI15, PI16, PI4KB, PICALM, PID1, PIEZO2, PIGO, PIGS, PIGU, PIK3AP1, PIK3C2A, PIK3CG, PIK3R1, PIK3R6, PIP5K1A, PIP5K1B, PKD1L2, PKIA, PKMYT1, PKP2, PKP4, PLA2G2A, PLA2G4C, PLAAT3, PLAAT5, PLAC9, PLCB4, PLCE1, PLCL1, PLCL2, PLCXD3, PLD1, PLEC, PLEK, PLEKHG4B, PLIN1, PLIN4, PLK4, PLOD2, PLPP3, PLTP, PLVAP, PLXNB1, PMPCB, PNMA8A, PNPLA4, POGLUT2, POLA1, POLD1, POLD3, POLDIP3, POLE, POLE2, POLQ, POLR2E, POLR2G, POLR2J3, POLR2K, POMP, PON2, POPDC1, POR, PPARA, PPARG, PPFIA1, PPFIA4, PPFIBP1, PPHLN1, PPIL1, PPL, PPM1B, PPM1K, PPM1L, PPP1CB, PPP1R12A, PPP1R12B, PPP1R14B, PPP1R14C, PPP1R1C, PPP1R3A, PPP1R3B, PPP2R2A, PPP2R5D, PPP3R1, PPP4R2, PPP5C, PPTC7, PQBP1, PRC1, PRDX4, PRELID2, PREPL, PRICKLE1, PRIM1, PRKAA2, PRKAR1A, PRKCD, PRKCSH, PRKG1, PRKRA, PRLR, PRMT2, PRNP, PROM1, PROM2, PRPF19, PRPF4, PRPF6, PRR13, PRR15, PRRG4, PRRX1, PRUNE1, PSAP, PSD3, PSEN1, PSMA2, PSMB1, PSMB6, PSMC2, PSMC4, PSMC5, PSMD1, PSMD12, PSMD13, PSMD2, PSME4, PSTPIP1, PTCH1, PTGR2, PTP4A1, PTPN11, PTPN12, PTPN20, PTPN21, PTPN3, PTPN6, PTPRA, PTPRG, PTPRR, PTPRU, PTTG1, PUDP, PUM1, PURA, PURB, PVR, PYGL, QKI, QSER1, QSOX1, RAB11FIP1, RAB1A, RAB21, RAB3GAP1, RAB3GAP2, RAB3IP, RAB5A, RAB6A, RAB9B, RABEP1, RABGAP1L, RABGGTA, RABGGTB, RABIF, RAD23A, RAE1, RAI14, RALGDS, RAMP1, RAMP2, RANBP2, RAP2C, RAPGEF2, RARB, RARRES2, RASD1, RASEF, RASGRP4, RASL11B, RBBP4, RBL1, RBL2, RBM24, RBM47, RBM8A, RBMX, RBMX2, RBP4, RC3H2, RCAN2, RCC1, RCHY1, RDH10, RELA, REPIN1, REPS2, RERE, REST, RETREG1, RETSAT, RGMA, RGN, RGS19, RGS4, RGS5, RGS6, RHBDD1, RHBDL3, RHNO1, RHOB, RHOBTB1, RHOD, RHOJ, RIMKLA, RIMKLB, RINT1, RIOK3, RIT1, RMND1, RMND5A, RNASE1, RNASE2, RNASEH1, RNASEH2A, RNASEH2C, RNF11, RNF121, RNF168, RNF19A, RNF38, RNLS, ROBO2, RORA, RORB, RPA1, RPL15, RPL18, RPL23A, RPL36AL, RPL37A, RPL38, RPL39L, RPL3L, RPL7A, RPL8, RPLP1, RPN2, RPP14, RPP30, RPS16, RPS2, RPS23, RPS24, RPS26, RPS27A, RPS27L, RPS3A, RPS6KA2, RPS8, RRAS, RRAS2, RRM2, RSRC2, RSRP1, RTKN, RTL9, RTN4IP1, RUNX1T1, RXRG, RYBP, S100A13, S100A4, S1PR3, SAA1, SACK1G, SAMD4A, SAR1A, SART3, SAT1, SAXO6, SBNO1, SCAF11, SCAMP1, SCAMP2, SCARA5, SCD, SCFD2, SCGN, SCN3A, SCN7A, SCN9A, SCOC, SCYL2, SDC2, SDE2, SDHD, SEC61A1, SEC61G, SEC62, SEC63, SELE, SELENOP, SELPLG, SEMA3C, SEMA6D, SENP3, SENP8, SEPHS2, SEPTIN7, SERINC5, SERPINA3, SERPINA5, SERPINB1, SERPINB6, SERPINB8, SERPINB9, SESN2, SET, SETD5, SETD7, SETX, SFRP1, SFRP2, SFRP4, SFSWAP, SGCD, SGCG, SGK1, SGSM3, SH3BGRL, SH3D19, SH3GLB2, SH3PXD2A, SH3TC1, SH3TC2, SHB, SHC1, SHISA3, SHISA4, SHROOM3, SIAH1, SIAH2, SIGLEC1, SIKE1, SIL1, SIPA1L2, SIRPB2, SKA2, SKAP2, SKIC3, SKIC8, SKP1, SKP2, SLAIN1, SLAIN2, SLC11A1, SLC12A2, SLC12A6, SLC15A3, SLC16A1, SLC16A7, SLC19A3, SLC1A1, SLC1A5, SLC22A15, SLC22A25, SLC22A3, SLC24A3, SLC25A12, SLC25A14, SLC25A20, SLC25A30, SLC25A37, SLC25A4, SLC25A6, SLC29A1, SLC2A11, SLC2A13, SLC2A5, SLC30A1, SLC30A5, SLC33A1, SLC36A1, SLC38A1, SLC38A4, SLC39A14, SLC41A1, SLC43A1, SLC43A3, SLC47A1, SLC49A4, SLC6A13, SLC6A8, SLC7A6, SLC8A1, SLC9A9, SLC9D1, SLCO4A1, SLF2, SLIRP, SLIT2, SLITRK4, SLK, SLMAP, SLPI, SMAD5, SMAD9, SMARCA2, SMC3, SMC4, SMDT1, SMIM14, SMIM43, SMIM5, SMS, SMTNL2, SMURF1, SMYD4, SNAP23, SNAP47, SNRPB2, SNRPF, SNTB2, SNX11, SNX13, SNX30, SNX5, SOCS2, SOD2, SOD3, SON, SORBS1, SORBS2, SORBS3, SORT1, SOS1, SOS2, SOX11, SOX4, SOX9, SP1, SPAG16, SPAG5, SPAG9, SPARC, SPATS2L, SPCS1, SPDL1, SPEF2, SPG11, SPG7, SPIN4, SPINDOC, SPIRE1, SPNS2, SPOCK1, SPP1, SPPL3, SPRYD3, SPRYD4, SPTA1, SPTBN1, SPTSSA, SQSTM1, SRP14, SRPRA, SRPX, SRRM4, SRRT, SRSF1, SS18, SSPN, SSR1, SSR3, SSR4, SSRP1, SSU72, ST14, ST3GAL1, ST3GAL5, ST6GAL1, ST8SIA2, ST8SIA5, STAC2, STAG2, STAG3, STAMBP, STARD10, STARD4, STAT3, STAT4, STAT5B, STAT6, STEAP3, STEAP4, STIL, STIM1, STK40, STN1, STOML1, STOX2, STRN, STRN3, STX16, STXBP3, STXBP6, SUCLA2, SUCLG1, SUCLG2, SULT1C4, SUMO1, SUPT16H, SUSD1, SUSD4, SV2C, SVIL, SVOP, SYNC, SYNCRIP, SYNDIG1, SYNJ1, SYNM, SYNPO2, SYNPO2L, SYPL1, SYPL2, SYT13, SYT4, SYT9, SYTL2, SYTL3, SYTL5, TAC1, TADA2A, TAF15, TAGAP, TALDO1, TANC2, TANGO2, TASOR2, TBC1D1, TBC1D4, TBX5, TC2N, TCEAL2, TCEAL7, TCF24, TCF25, TCIM, TCP1, TDP2, TEAD2, TEFM, TENT5C, TET1, TEX2, TFAM, TFCP2L1, TFEC, TFPI, TGFB2, TGFBR2, TGFBR3, TGM2, TGS1, THAP10, THAP5, THBS1, THRSP, THSD4, THUMPD3, THY1, TIAM1, TIGAR, TIGD7, TIMM17A, TIMM21, TIMM44, TIMM8B, TIMP3, TIMP4, TLE4, TLL1, TLR4, TLR5, TLR6, TM2D1, TM9SF1, TM9SF4, TMBIM1, TMC6, TMEM107, TMEM11, TMEM117, TMEM120A, TMEM123, TMEM126A, TMEM127, TMEM131L, TMEM132B, TMEM132C, TMEM140, TMEM168, TMEM178B, TMEM182, TMEM186, TMEM198, TMEM200C, TMEM220, TMEM242, TMEM245, TMEM255A, TMEM259, TMEM70, TMEM71, TMEM9B, TMPO, TNFRSF19, TNFRSF1A, TNFRSF21, TNFSF10, TNFSF14, TNIP2, TNNI1, TNNT2, TNPO3, TNRC6B, TNRC6C, TOGARAM2, TOP2A, TOP6BL, TPD52L1, TPM1, TPO, TPP1, TPR, TPST1, TPX2, TRABD, TRAK1, TRAP1, TRAPPC9, TRARG1, TRHDE, TRIB1, TRIB2, TRIM14, TRIM24, TRIM25, TRIM32, TRIM37, TRIM56, TRIM59, TRIM63, TRIOBP, TRIP11, TRMT1L, TRNAU1AP, TRPM2, TRPM3, TRRAP, TRUB2, TSC2, TSEN34, TSPAN12, TSPAN14, TSPAN15, TSR2, TST, TTC3, TTC8, TTC9, TTK, TTN, TUBA3D, TUBA3E, TUBA4A, TUBB4B, TUBE1, TUBGCP2, TUBGCP4, TXN2, TXNDC17, UACA, UBA1, UBB, UBC, UBE2D1, UBE2D3, UBE2E3, UBE2G2, UBE2H, UBE2L3, UBE2N, UBE2S, UBE3A, UBE3B, UBE4B, UBL3, UBL5, UBR1, UBTF, UBXN4, UBXN7, UCK1, UCKL1, UFL1, UNG, UPK3B, UQCR11, UQCRC2, UQCRQ, URI1, UROS, USP10, USP11, USP13, USP15, USP16, USP2, USP25, USP28, USP34, USP40, USP42, USP47, USP7, UTRN, UXS1, VAMP8, VAPA, VARS1, VAV1, VCAM1, VCAN, VDAC1, VDAC2, VEGFA, VIT, VKORC1L1, VMA12, VMA21, VNN2, VPS13D, VPS26A, VPS26C, VPS35, VPS41, VPS45, VSIG4, VTA1, VWA8, WAC, WASF2, WDFY2, WDFY3, WDHD1, WDR1, WDR26, WDR6, WDR62, WDR73, WDR76, WDSUB1, WFS1, WIF1, WLS, WNT6, WNT9A, WSB2, WTIP, WWC1, WWC2, WWC3, XBP1, XIRP2, XK, XPNPEP1, XPNPEP2, XPNPEP3, XPO7, XPR1, YBX1, YIPF4, YME1L1, YPEL1, YTHDF3, YWHAG, YY1, ZBED1, ZBTB16, ZBTB38, ZBTB43, ZBTB45, ZC3H11A, ZC3H14, ZC3H7A, ZC3HAV1L, ZC4H2, ZCCHC8, ZDHHC14, ZDHHC5, ZEB2, ZER1, ZFAND5, ZFP3, ZFP36L2, ZFX, ZFYVE1, ZFYVE28, ZFYVE9, ZGRF1, ZKSCAN1, ZKSCAN7, ZMAT1, ZMYM1, ZMYM2, ZMYM5, ZMYND11, ZNF106, ZNF12, ZNF134, ZNF160, ZNF180, ZNF211, ZNF223, ZNF226, ZNF227, ZNF24, ZNF250, ZNF254, ZNF275, ZNF317, ZNF367, ZNF382, ZNF385A, ZNF385D, ZNF395, ZNF398, ZNF423, ZNF426, ZNF43, ZNF44, ZNF45, ZNF486, ZNF502, ZNF506, ZNF514, ZNF521, ZNF540, ZNF544, ZNF564, ZNF606, ZNF610, ZNF620, ZNF622, ZNF652, ZNF655, ZNF667, ZNF672, ZNF678, ZNF711, ZNF738, ZNF746, ZNF789, ZNF84, ZNF844, ZNG1A, ZNHIT3, ZRANB1, ZSCAN18, ZSCAN23, ZWILCH

Column: mmc2.xlsx-DEGs_-_Proteomic-Gene_symbol; mmc2.xlsx-DEGs_-_Proteomic-Duplicates_removed
Genes (145): A1BG, AAK1, ABAT, ABCA8, AEBP1, AK4, AKAP12, ANK2, ARCN1, ASPN, ATP5PD, BGN, C4BPA, C9, CA4, CAT, CCT6A, CES1, CLEC3B, CLGN, CLU, COL14A1, COL1A1, COL6A1, COL6A2, COL6A3, COL6A6, COMP, COPS6, COQ7, COX5A, COX5B, CP, CPVL, CSRP2, CTBP1, CTBP2, CYP2J2, DCN, DDRGK1, DHODH, DHX15, DMAC1, DNAJA4, DNAJB6, EFEMP1, EFTUD2, EIF3M, EMILIN2, ESAM, F13A1, F2, FGB, FGG, FLNA, FN1, FXN, GC, GLS, HDLBP, HOMER1, HPR, HPX, IFI16, IFIT1, ILF2, KNG1, KPNA3, KPNA4, LASP1, LMAN2, LPL, LRRFIP1, LUM, MCEE, MT-ATP6, MYADM, MYH10, MYO18A, NACA, NAGK, NAPG, NDUFA5, NDUFS3, NDUFV1, NDUFV2, NEXN, NLRX1, PA2G4, PACSIN2, PACSIN3, PARK7, PDLIM3, PFKFB2, PHPT1, PLS3, PNPT1, POLDIP2, PPA2, PPP1R13L, PREX1, PRPF6, PSMD14, PTGR3, PUF60, RBM3, RPL3L, RPS9, RRAS2, RYR1, RYR3, SCRN2, SERPINA3, SERPINA6, SLC44A2, SMTN, SNX2, SOAT2, SOD3, TACO1, TBCD, TECRL, TFRC, THBS4, THSD4, TIMM9, TMEM205, TMOD3, TMT1A, TMX4, TNC, TNS2, TPP1, TRIP6, TYMP, U2AF2, UQCRB, USP7, VCAN, VDAC1, VDAC2, VDAC3, WBP2, XPNPEP3, YBX3

Column: mmc2.xlsx-Human_MitoDEGs-Human
Genes (582): ABAT, ABCC9, ABCG2, ABHD10, ABHD11, ABHD18, ACACA, ACACB, ACADM, ACADS, ACAT1, ACO2, ACOT11, ACOT2, ACOT9, ACP6, ACSL1, ACSL4, ACSL6, ADAM23, ADAR, ADO, AGPAT4, AGPS, AIFM1, AKAP1, AKAP10, ALAS1, ALDH18A1, ALDH1B1, ALDH1L1, ALDH1L2, ALKBH7, AMMECR1, ANK2, ANXA6, APOO, APOOL, AR, ARGLU1, ARHGAP26, ARL10, ARL2BP, ARMCX2, ARMCX6, ASAH2, ASS1, ATAD3A, ATF2, ATP2A1, ATP5F1B, ATP5F1E, ATP5IF1, ATP5ME, ATP5MK, ATP5PD, ATP5PO, ATP7B, ATPAF1, AUH, AURKAIP1, BAD, BBC3, BCAT1, BCKDHB, BCL2L1, BCL2L11, BCS1L, BECN1, BLID, BNIP3L, BOLA1, BPNT1, BRIP1, C14orf119, C15orf61, C19orf12, CA5B, CAD, CANX, CAPRIN2, CASP4, CASQ1, CAT, CAVIN1, CCDC51, CDK1, CEP89, CHCHD1, CHCHD10, CHCHD2, CISD1, CLIC4, CLIC5, CLU, CMC1, CMC2, COA1, COA3, COA6, COL6A1, COMTD1, COQ10A, COQ3, COQ6, COQ7, COX11, COX14, COX15, COX16, COX17, COX18, COX4I1, COX4I2, COX5A, COX5B, COX6A2, COX6C, COX7A1, COX7C, COX8A, COXFA4, CPS1, CREBZF, CRLS1, CRYAB, CRYM, CYB5A, CYB5R1, CYC1, CYCS, CYP1A1, CYP1B1, CYP27A1, DARS2, DBT, DDX3X, DECR1, DEPP1, DGAT2, DHFR, DHODH, DHRS4L2, DHTKD1, DHX30, DHX32, DLC1, DLD, DNAJC19, DOK7, DTYMK, DUT, EARS2, ECH1, ECHDC2, ECHS1, ECI1, EIF2S1, ENDOG, EPHA4, ETFA, ETNPPL, EXOG, FAHD1, FARS2, FASTK, FBXL4, FDX1, FEM1A, FEM1B, FKBP10, FOXO3, FXN, G0S2, GABARAPL1, GATM, GCAT, GCSH, GHITM, GIMAP8, GJA1, GLOD4, GLRX2, GLS, GLUL, GOT2, GPAA1, GPT2, GPX4, GSR, GSTZ1, GTF3C4, HADH, HAT1, HEATR1, HELB, HEMK1, HIBCH, HIGD1A, HINT2, HIVEP1, HK1, HK2, HK3, HMGCS2, HMOX1, HRK, HSD17B8, HSDL1, HSPA1B, HSPA4, HSPA9, HSPE1, HTATIP2, HUWE1, IBA57, IDE, IDH2, IDH3B, ILF3, IQCN, ISCA2, ISCU, ISOC2, JTB, KGD4, KIF1B, KIFC3, KYNU, L2HGDH, LACTB2, LDHA, LGALS12, LGALS3, LIAS, LIG3, LRPPRC, LRRK1, LYN, LYPLA1, LYPLAL1, LYRM7, MACC1, MAFF, MALSU1, MAOB, MAP1LC3B, MAP2K1, MAP2K2, MAPK1, MAPK10, MAPK14, MARK2, MCCC1, MCEE, MCL1, MDH2, MDP1, ME3, METTL4, MFN2, MGST1, MGST3, MICOS13, MICU2, MICU3, MID1, MLLT11, MMADHC, MMP2, MPC1, MPC2, MRPL1, MRPL10, MRPL12, MRPL13, MRPL14, MRPL16, MRPL17, MRPL18, MRPL2, MRPL22, MRPL23, MRPL33, MRPL34, MRPL35, MRPL38, MRPL39, MRPL40, MRPL41, MRPL46, MRPL52, MRPL54, MRPL57, MRPS10, MRPS12, MRPS14, MRPS15, MRPS16, MRPS17, MRPS18B, MRPS18C, MRPS23, MRPS24, MRPS26, MRPS27, MRPS33, MRPS35, MRPS6, MRPS7, MT-ATP6, MTARC2, MTERF2, MTFP1, MTFR1, MTRES1, MTRF1L, MTUS1, MYO19, MYOM2, NACC2, NADK2, NAPG, NBR1, NDUFA10, NDUFA12, NDUFA13, NDUFA2, NDUFA5, NDUFA6, NDUFA8, NDUFAB1, NDUFAF1, NDUFAF3, NDUFAF6, NDUFB1, NDUFB2, NDUFB3, NDUFB4, NDUFB5, NDUFB6, NDUFB7, NDUFB8, NDUFB9, NDUFC1, NDUFC2, NDUFS1, NDUFS2, NDUFS3, NDUFS4, NDUFS6, NDUFS7, NDUFS8, NDUFV1, NDUFV2, NDUFV3, NGRN, NIPSNAP3A, NLN, NLRX1, NME3, NNT, NOC3L, NOL3, NOX4, NR3C1, NR4A1, NRDC, NRP1, NT5DC3, NT5M, NUDT8, OCIAD1, OGDH, OGDHL, OGT, OMA1, OVCA2, OXA1L, OXCT1, OXR1, OXSM, P2RX7, PALLD, PARK7, PARL, PCCA, PCCB, PCK2, PDE2A, PDHA1, PDHX, PDK2, PDK3, PDK4, PDZD8, PECR, PERP, PET117, PEX11B, PFDN2, PI4KB, PIWIL4, PLA2G2A, PLA2G4B, PLA2G4C, PLGRKT, PLIN5, PLN, PMPCB, PNMT, PNPLA4, PNPT1, POLDIP2, POLQ, PPA2, PPDPF, PPM1K, PPTC7, PRDX3, PRDX5, PRELID2, PREPL, PRICKLE3, PRKCD, PRNP, PRODH, PSEN1, PSMB6, PTGES2, PTGR3, PTPN11, PTRH1, PTS, RAB11FIP3, RAC2, RAF1, RAP1GDS1, RARS2, RBP1, RDH13, RGS2, RHBDD1, RHOD, RHOT1, RHOT2, RMND1, RNASEH1, ROMO1, RPS27A, RSAD1, RTN4IP1, SAMM50, SDE2, SDHD, SECISBP2, SELENOO, SERAC1, SESN2, SETD9, SFXN3, SGK1, SHC1, SIRT4, SIVA1, SLC22A3, SLC25A12, SLC25A14, SLC25A20, SLC25A25, SLC25A29, SLC25A3, SLC25A30, SLC25A37, SLC25A4, SLC25A43, SLC25A6, SLC29A3, SLC30A2, SLC30A7, SLC39A9, SLC44A2, SLC9A1, SLIT3, SLK, SLMAP, SMAD5, SMDT1, SMIM20, SMURF1, SNAP23, SOD2, SOX10, SOX4, SPG7, SPIRE1, SPRYD4, SQSTM1, STOM, STXBP1, SUCLA2, SUCLG1, SUCLG2, SUGCT, SYK, SYNM, TACO1, TANGO2, TATDN1, TCHP, TEFM, TFAM, TGM2, THOP1, TIGAR, TIMM10B, TIMM17A, TIMM21, TIMM29, TIMM44, TIMM8B, TIMM9, TMEM11, TMEM126A, TMEM14B, TMEM14C, TMEM160, TMEM177, TMEM186, TMEM242, TMEM256, TMEM70, TMEM71, TOMM7, TPM3, TRABD, TRAK1, TRAP1, TRIAP1, TRIM14, TRIM24, TRIM32, TRMT61B, TRUB2, TSPO, TST, TTC8, TUSC3, TXN2, TXNRD2, UBA1, UBB, UBC, UBE3B, UCP2, UNG, UQCR11, UQCRB, UQCRC1, UQCRC2, UQCRH, UQCRHL, UQCRQ, URI1, UROS, USP15, USP34, VAMP1, VDAC1, VDAC2, VDAC3, VPS13C, VPS13D, VPS35, VWA8, WDR26, WWOX, XPC, XPNPEP3, YME1L1, ZFYVE1, ZNFX1
